Paper: PMC8588854
Source: Rummagene, which extracts columns of genes from supplementary tables. Genes are given as human symbols even where the study used another organism, and not in the table's order.

Column: peerj-09-12415-s008.xlsx-UniProt_ID_to_gene_name-external_gene_name
Caption: name, 0 to HGNC symbol, 273 to gene description and 273 to UniProtKB/Swiss-Prot ID (**Table S8**)  Proteomics ID conversion table  Click here for additional data file
Genes (125): EEF1A1, CYRIB, COTL1, CALM1, HMGB2, SERPINB1, MYL12B, UBA52, ACTR3, LDHA, PRDX6, SERPINF2, USO1, PRDX1, S100A12, LGALS1, PGK1, CST3, MSRA, HSPA8, LTF, TXN, AK2, SH3BGRL3, ARPC2, APOC3, S100A8, GOT1, TUBA1C, YWHAZ, TUBB6, FABP5, CAPG, SDC2, ARPC3, MARCKSL1, MMP9, CFL1, GDI1, PRDX5, PFN1, ANP32A, EIF5A, BASP1, CALM2, FGFBP1, TUBB, CTSB, TAGLN2, EFHD2, YWHAQ, TMSB10, MIF, CLU, SARS1, FABP3, HSPA5, YBX1, PEBP1, CFB, CD36, MYOZ1, GPI, PGLYRP1, HSPB1, GAPDH, MYL6, CORO1A, SELENOF, TTR, PAEP, HNRNPA2B1, ACTN1, HSP90AB1, C2, VIM, ALPL, ASRGL1, MB, AHCY, LPO, HNRNPK, A1BG, HMGB1, B4GALT1, ACTN4, ADAM10, EZR, CAMP, ACTG1, PYGL, HDGF, CRIPT, RPLP2, HSP90AA1, SAA4, RIDA, ZBED8, CNOT10, ALYREF, PSME2, NPC2, OSTF1, CAPZA1, RSU1, YWHAE, ARPC4, APOA1, HSPA1A, MSN, ELAC1, NME2, PGAM1, ITIH1, CALM3, CTSS, FETUB, EEF2, SIL1, RETN, LDHB, SLC4A1, VASP, USP10, NHERF1

Column: peerj-09-12415-s011.xlsx-GO_Molecular_function-geneID
Caption: of the differentially expressed proteins (Fig. 4A and 4B) using ORA (0.05 q-value cutoff; **Table S11**)  Proteomics ORA GO enriched table for GO classes  Click here for additional data file
Genes (11): APOA1, PEBP1, TTR, SLC4A1, PGLYRP1, VIM, SERPINF2, CFB, ACTG1, MMP9, PAEP

Column: peerj-09-12415-s011.xlsx-GO_Cellular_componenet-geneID
Caption: of the differentially expressed proteins (Fig. 4A and 4B) using ORA (0.05 q-value cutoff; **Table S11**)  Proteomics ORA GO enriched table for GO classes  Click here for additional data file
Genes (8): SERPINF2, VIM, MMP9, ACTG1, FABP3, APOA1, CNOT10, CD36
